Paper: PMC12142519 (part 2 of 2)
Gene lists read by software from the paper's tables and supplementary files (Rummagene). Names were converted to human gene symbols, whatever the organism studied; row order is not kept.

Column: mmc3.xlsx-Table_2E-Supplementary_Data_2E_HIV_HIVE_vs_HIV_no_HIVE
Genes (129): ACTA2 ACVR1B ADAM11 ADD2 ADD3 AKR1C3 ANK2 ANXA2 APRT ARNT ATP2B2 ATP6V1A B2M BRPF1 BST2 CACNA1B CALM1 CD151 CD6 CDC42 CDH12 CDH13 CDK5R1 CDK5R2 CDKN1C CEP350 CFH CHKA CNTN1 CPT1B CTBP2 CTSW CXCR3 CYP21A2 CYP2J2 DMXL2 DTNA EIF2AK2 EMP2 ENSA EPAS1 EPHB1 ERBB3 EVX1 FARP2 FXYD2 GABRD GADD45A GALNS GDI2 GFAP GJA1 GNG11 GPR37 GRIN2A HLA-A HLA-C HLA-F HR HSPA8 IFI27 IFI35 IFI44 IFIT1 IFIT3 IFITM1 IGL ISG15 KCNA3 KCNF1 KIR3DL1 LGALS3BP LMTK2 LSM7 LY9 MAP1B MAP2 MAPKAPK3 MEGF8 MT1G MX1 MYH11 NCK2 NPAS2 OLIG2 PAK1 PAX6 PCDHGB7 PFKFB3 PHKA2 PIK3CB PLAAT4 PLK1 PLK3 PNOC PPIE PPP5C PTP4A3 RAB40C RAF1 RAMP1 RASGRF1 RDX RGS16 RGS4 RHOG RTEL1 SCN2B SCN4A SHOX2 SLC17A7 SLC67A1 SLPI SPAG9 SPN SPOCK1 STAT1 SYN2 SYNGR4 TGFBR3 TMEM47 TNFRSF25 TNFSF12 TNS2 TOB2 TSPAN4 UGT8 VCAN ZNF85

Column: mmc3.xlsx-Table_2F-Supplementary_Data_2F_HIV_vs_Uninfected_controls
Genes (75): ABCG1 ADORA2A ANGPT2 ANO3 ARPP19 ARPP21 BCL11B C1QTNF4 CA12 CACNA2D3 CALB1 CNR1 COCH DACH1 DEPP1 DGKB DLX6 DRD1 DTNA EGR4 ELL2 FAM171B GABRA5 GBP1 GJB6 GNAL GPR88 HPCA HTR2C IFI16 IFI44L IFITM1 ISG15 ITGB1BP1 KCNAB1 KLHL13 LAMP5 LPL LRRC7 LRRN1 MAFF MN1 MOXD1 MPPED2 NAMPT NETO2 NPTX2 PCP4 PCP4L1 PDE10A PDE1A PDYN PECAM1 PENK PPP3CA PRKCB PSPH PTPN5 PYGM RASD2 RGS1 RGS14 RGS8 RGS9 RRM2 SCN4B SERPINA3 SLC1A2 SLC35D3 SNAP25 SYTL5 TAC1 TUSC3 WIF1 XAF1

Column: mmc3.xlsx-Table_2G-Supplementary_Data_2G_HIV_MND_vs_HIV_with_cognitive_normal
Genes (1731): AAMP ABAT ABCA3 ABCB6 ABCC4 ABHD10 ABHD12 ABHD14A ABHD14B ABHD16A ABHD2 ABI2 ABL2 ABR ACADVL ACBD5 ACOT7 ACSBG1 ACSL6 ACTB ACTR1A ACTR2 ACTR3 ACVR2B ADAM10 ADAP1 ADAR ADCY1 ADCY2 ADCY5 ADD1 ADD2 ADGRB3 ADGRG1 ADGRL3 ADORA1 ADRA1A ADRM1 AFTPH AGAP1 AGAP2 AGAP3 AGFG1 AGFG2 AGO1 AGRN AIDA AK1 AKAP11 AKAP6 AKAP9 AKR1B1 AKT1 ALAS1 ALCAM ALDH2 ALDOA ALKBH5 AMBRA1 AMD1 AMFR AMIGO1 ANAPC5 ANGEL2 ANK2 ANK3 ANKLE2 ANKRD11 ANKRD40 ANO3 AP1AR AP1B1 AP2A1 AP2M1 AP3B2 AP3D1 AP3S1 AP5M1 APBA1 APBB1 APC APLP2 APMAP APOE APP APPL1 AQP4 AREL1 ARF1 ARF4 ARFGEF3 ARFIP1 ARFIP2 ARHGAP1 ARHGAP21 ARHGAP32 ARHGAP35 ARHGAP44 ARHGAP5 ARHGEF11 ARHGEF12 ARHGEF25 ARHGEF4 ARHGEF6 ARHGEF7 ARID1A ARID1B ARL3 ARL6IP1 ARL6IP4 ARL8A ARMC6 ARMCX1 ARNT2 ARPC1A ARRB1 ARRB2 ARSB ASAH2 ASB1 ASB3 ASH1L ASIC1 ASPH ASPHD2 ASTN1 ASTN2 ASXL2 ATCAY ATF4 ATG2B ATG4B ATG9A ATMIN ATP10D ATP13A2 ATP1A2 ATP2A2 ATP5F1A ATP5F1B ATP5F1C ATP5MC3 ATP5MJ ATP6AP1 ATP6V0A1 ATP6V0D1 ATP6V0E2 ATP6V1A ATP6V1C1 ATP6V1H ATP8B1 ATP9A ATRN ATXN1 ATXN7L3 AUP1 AXL AZI2 B2M B3GAT1 B3GAT3 B4GALT2 B4GALT5 B4GAT1 BABAM1 BAG4 BAG6 BASP1 BBLN BCAN BCL11B BCL2L1 BCL2L13 BCL2L2 BCL6 BCL7B BCR BEX3 BEX4 BICD2 BIN1 BIRC6 BLCAP BLOC1S6 BLTP1 BLTP2 BMPR2 BNIP3L BOD1 BOP1 BORCS8-MEF2B BPNT2 BPTF BRAP BRD3 BRI3BP BRINP1 BRSK1 BRWD1 BSCL2 BSDC1 BSG BSN BST2 BTBD1 BTF3 BTN3A3 BUB3 C11orf68 C1orf198 C1orf21 C1orf216 C2orf69 C2orf80 C3orf18 C4B_2 C6orf118 C6orf89 CA8 CAB39 CACNA1E CACNB2 CADM1 CADM2 CADM3 CADPS CALM1 CALM2 CALM3 CAMK2A CAMK2G CAMSAP2 CANX CAPN9 CAPNS1 CAPRIN1 CARMIL2 CASD1 CBFA2T2 CBX5 CBX6 CCAR2 CCDC192 CCDC6 CCDC61 CCDC80 CCDC85C CCDC97 CCNE2 CCNY CCSAP CCT2 CCT3 CD2BP2 CD63 CDC42BPB CDH10 CDIN1 CDIP1 CDIPT CDK13 CDK20 CDK5 CDK5R1 CDK9 CDKN2D CDS2 CEBPB CELF2 CEMIP CEP104 CEP170B CEP295 CERS1 CERS4 CERS6 CFL1 CGGBP1 CHD4 CHD5 CHL1 CHMP1B CHMP4B CHN1 CHP1 CHST11 CHST12 CHTF8 CIAO1 CIB1 CIC CIPC CKB CLASP1 CLCN3 CLCN6 CLDN15 CLIP1 CLIP2 CLIP4 CLPTM1L CLSTN1 CLTA CLTB CLTC CLU CMAS CMPK1 CMTM4 CNBP CNDP2 CNIH2 CNIH3 CNNM2 CNNM3 CNOT1 CNOT6 CNOT7 CNPY3 CNRIP1 CNTN1 COA7 COL14A1 COL8A1 COMMD5 COMT COPB2 COPE COPG1 COPS4 COPS6 COQ4 COX4I1 COX6A1 COX6C COX7A2L COX7B COXFA4 COXFA4L2 CPE CPEB2 CPEB3 CPSF4 CRAT CREBL2 CREG1 CREG2 CRK CRKL CRMP1 CRY2 CS CSDE1 CSNK1A1 CSNK1D CSNK1E CSPG5 CSTF2T CSTF3 CTIF CTNNBL1 CTNND2 CTSB CTSD CUL4B CUTA CX3CL1 CXXC4 CXorf38 CYB5R1 CYB5R4 CYC1 CYFIP2 CYP46A1 CYRIA DAB2IP DACH2 DACT3 DAGLA DAZAP2 DCAF1 DCAF12L2 DCXR DDA1 DDN DDR1 DDX1 DDX24 DDX3X DDX42 DDX47 DDX49 DDX5 DEAF1 DEF8 DENND11 DENND1A DERL1 DFFA DGCR2 DGCR6L DGKZ DHX15 DHX30 DHX9 DIABLO DIDO1 DIP2B DIPK1B DIRAS2 DKK3 DLAT DLD DLG2 DLG4 DLGAP3 DLGAP4 DMRTC1B DMWD DNAJA1 DNAJC15 DNAJC5 DNAJC6 DNM1L DNM2 DOCK3 DOCK4 DOK6 DPP8 DPYD DPYSL2 DPYSL4 DR1 DSEL DST DSTYK DTWD1 DTX3L DUSP3 DUSP8 DVL1 DYM DYNC1H1 DYNC1I1 DYNC1LI2 DYNLL1 DYRK1A EAF1 ECPAS EDC4 EEF1A2 EEF1G EEF2 EFNB2 EFR3B EGLN1 EGLN2 EHD3 EHMT2 EIF1 EIF2AK2 EIF2AK4 EIF3A EIF3K EIF3M EIF4A1 EIF4A2 EIF4E3 EIF4EBP1 EIF4EBP2 EIF4G1 EIF4G2 EIF4G3 EIF4H EIF5 ELMO2 ELOF1 EMC10 EML2 ENC1 ENDOG ENO1 ENO2 ENPEP EOLA1 EPB41L1 EPB41L4B EPCAM EPDR1 EPHA4 EPS15L1 ERAL1 ERBB4 ERCC1 ERGIC3 ETNK1 EVI5L EWSR1 EXOC3 EXOC6B EXOC7 EXOSC6 EXTL3 EZR FAIM2 FAM120A FAM120AOS FAM131A FAM135A FAM149A FAM162A FAM168A FAM168B FAM169A FAM171B FAM199X FAM204A FAM20B FAM219A FAM234B FAM241A FAM53B FAM91A1 FARP1 FASTK FASTKD4 FAU FBL FBLL1 FBXL16 FBXL18 FBXO22 FBXO41 FBXO44 FBXO45 FBXO6 FBXW4 FBXW7 FEM1A FEM1B FGD2 FKBP8 FLII FLOT1 FMN2 FMNL1 FMNL2 FNDC3A FNIP1 FNIP2 FRMPD4 FSCN1 FTH1 FTL FUT4 FUT9 FXR2 FXYD6 FYCO1 FYTTD1 G3BP2 GAA GABARAPL1 GABBR1 GABRA2 GABRG2 GADD45GIP1 GAPDH GAPVD1 GBF1 GCAT GDA GDAP1L1 GDI1 GET3 GFM1 GFOD1 GFOD2 GHDC GHITM GIT1 GLG1 GLRX5 GLUL GNA11 GNAI2 GNAQ GNAS GNAZ GNB1 GNB2 GNB5 GNPNAT1 GNPTAB GNPTG GNRH2 GOLGB1 GOLM1 GOLM2 GOT2 GP1BB GPATCH2L GPD2 GPI GPKOW GPM6A GPM6B GPR12 GPR155 GPR176 GPR27 GPRASP1 GPRASP2 GPRASP3 GPRIN1 GPRIN3 GPS1 GPS2 GPX4 GRAMD1B GRB2 GRIA1 GRIA2 GRID1 GRINA GRK3 GRK6 GRM1 GRM5 GSK3A GSK3B GSPT1 GSTM3 GTF3A GTF3C4 GUCY1A2 GUCY2D GUK1 H2AZ2 H6PD HABP4 HACD3 HAPSTR1 HAVCR2 HCFC1 HDAC5 HDGF HDHD5 HDLBP HEATR5B HEATR6 HECA HECTD1 HECTD4 HEPACAM HERC1 HERC4 HEXIM1 HIF3A HINFP HINT3 HIPK1 HIPK2 HIVEP1 HLA-B HLF HMGXB3 HMX1 HNRNPA0 HNRNPA3 HNRNPC HNRNPK HNRNPLL HNRNPU HPCAL1 HPCAL4 HSBP1 HSDL1 HSP90AB1 HSPA12A HSPA8 HSPA9 HUWE1 HYCC2 IBA57 IDH3B IDS IFI6 IFITM10 IGDCC3 IGF1R IGF2R IGIP IGSF21 IKBKE ILF3 ILRUN IMMT INPP1 INPP4A INSYN1 INTS5 IP6K1 IP6K2 IQSEC1 IRAK1 IRF1 IRF5 IRS2 ISCA1 ITFG1 ITGB3BP ITGB8 ITM2B ITM2C ITPK1 ITPKB ITPRIPL2 JADE2 JAKMIP1 JCAD JPH3 KALRN KAT7 KAT8 KATNB1 KBTBD11 KBTBD2 KBTBD6 KCNAB2 KCNH7 KCNJ6 KCNMB4 KCNN2 KCNQ3 KDM1B KEAP1 KHDRBS3 KIAA0319 KIAA0930 KIAA1191 KIAA1549 KIAA1549L KIAA1671 KIAA2013 KICS2 KIDINS220 KIF1A KIF1B KIF21A KIF21B KIF3B KIF5A KIF5C KIFAP3 KLC1 KLHDC10 KLHDC2 KLHDC3 KLHL11 KLHL21 KLHL22 KLHL29 KLHL42 KMT2D KNDC1 KPNA4 KPNA6 LAGE3 LANCL1 LANCL2 LARP1 LARP4 LASP1 LDHAL6A LGALS3BP LGALS8 LHX2 LMO3 LMO4 LMTK2 LNPEP LONP2 LONRF2 LRIG1 LRP1 LRP1B LRP4 LRPPRC LRRC4C LRRC56 LRRC58 LRRC59 LRRC7 LRRC8B LSAMP LSM14B LSM4 LTA4H LTAP1 LTB4R LY6E LYRM2 LYSMD2 MACF1 MAFG MAGED1 MAGEE1 MAN1A1 MAN2A2 MAP1A MAP1B MAP1S MAP2 MAP2K1 MAP2K4 MAP3K10 MAP3K2 MAP3K7 MAP4 MAP6 MAPK1 MAPK10 MAPK3 MAPK8IP1 MAPK8IP2 MAPK9 MAPKAP1 MAPRE1 MAPRE2 MAPRE3 MARCHF6 MARF1 MARS2 MAST1 MAST2 MAVS MAZ MBIP MBNL1 MCF2L MCFD2 MDH2 MECP2 MED13L MED23 MED25 MEF2D MEGF9 MEIS3 MEMO1 MEPCE MFF MGAT3 MGST3 MIA3 MIIP MINK1 MKLN1 MLF2 MLLT1 MLLT11 MLST8 MMD MMP16 MMP24 MOB2 MOB3A MON1A MORN4 MPDU1 MPHOSPH9 MPP2 MPPED1 MPRIP MPV17L MRAS MRFAP1 MRPL35 MRPL38 MRPL42 MRPS22 MRPS30 MRPS34 MRPS35 MT2A MTCH1 MTCL2 MTHFD1L MTMR3 MTMR9 MTPN MTR MTRFR MTSS2 MTURN MVB12A MYCBP2 MYG1 MYH9 MYL12B MYL6B MYO10 MYO5A NAA38 NACC1 NALCN NANS NAP1L1 NAP1L3 NAPB NAPG NAT14 NAV3 NAXD NBAS NBEA NCAM1 NCAM2 NCDN NCKAP1 NCOA1 NCOA4 NCOR1 NCOR2 NDFIP1 NDFIP2 NDN NDRG1 NDRG4 NDUFA13 NDUFA9 NDUFAF4 NDUFB7 NDUFC2 NDUFS2 NDUFS8 NECTIN1 NEFL NELFCD NEURL1 NF1 NFE2L1 NFIB NFIX NGRN NINJ1 NIPA1 NISCH NKTR NLE1 NLGN3 NLGN4X NMBR NME1 NME2 NMNAT3 NOMO2 NOP9 NOPCHAP1 NPDC1 NPEPPS NPLOC4 NPTXR NR2C2 NRBP1 NRCAM NRDC NRP1 NRP2 NRXN2 NSD2 NSF NSMF NSUN5 NTRK2 NUDC NUDT11 NUDT3 NUDT4 NUFIP2 NUMA1 NUP133 NUP85 NUP98 NUS1 NXF1 NYAP1 OAZ1 OCIAD1 OGDH OGFR OGFRL1 OGT OMG OPA3 OPCML OPRK1 ORAI1 ORC4 OSBP OSBPL2 OTUB1 OTUD7A P4HTM PACSIN1 PAFAH1B1 PAK3 PAK5 PALM PANK2 PAPOLA PAPSS1 PARP6 PCBP1 PCBP2 PCDH10 PCDH17 PCDH20 PCDH9 PCED1A PCGF5 PCNP PCNX1 PCNX2 PCYOX1 PDCD6 PDE12 PDE4DIP PDE6D PDXDC1 PDXK PDXP PDZD4 PDZD8 PEA15 PEAK1 PEBP1 PEG10 PEG3 PEX16 PEX5 PFDN5 PFKM PFKP PFN2 PGAM1 PGAP1 PGAP4 PGBD5 PGD PGK1 PGM1 PGM2L1 PGRMC1 PHACTR1 PHC2 PHF2 PHF24 PHLPP2 PI4K2A PI4KA PI4KB PIAS3 PIK3R1 PIK3R2 PIN1 PINK1 PIP4K2B PIP5K1C PITHD1 PITPNB PITPNM3 PJA1 PJA2 PKD1 PKIA PKM PLD3 PLEC PLEKHM2 PLEKHM3 PLEKHO1 PLPPR2 PLPPR4 PLPPR5 PLTP PLXNA1 PLXNA3 PLXNB2 PNCK PNISR PNMA1 PNMA2 PNPLA6 PODXL2 POGK POGZ POLD1 POLDIP2 POLE4 POLR2A POLR2B POLR2C POLRMT POMGNT2 POU3F3 PPAN-P2RY11 PPARA PPFIA1 PPFIA3 PPIA PPIB PPIF PPM1A PPM1G PPM1K PPM1L PPP1CA PPP1R15B PPP1R16B PPP1R3F PPP2CB PPP2R1A PPP2R2B PPP2R2C PPP2R5C PPP2R5E PPP3CB PPP4C PPP6R1 PPP6R2 PPP6R3 PPTC7 PRDX2 PRDX3 PRDX4 PRELID1 PREPL PRKACA PRKACB PRKAR1B PRKCA PRKCSH PRKX PRMT1 PRMT2 PRNP PRP4K PRPF6 PRPF8 PRRT1 PRUNE1 PRXL2B PSAP PSD PSD2 PSD3 PSMA3 PSMA7 PSMB10 PSMB2 PSMB4 PSMB5 PSMB6 PSMB7 PSMC4 PSMC5 PSMD3 PSMD4 PSMD8 PTCHD1 PTDSS1 PTEN PTP4A2 PTPN11 PTPRA PTPRJ PTPRZ1 PUF60 PURA PURB PURG PVR PYGB QSOX2 RAB11FIP5 RAB14 RAB1A RAB22A RAB23 RAB2A RAB31 RAB39B RAB3GAP1 RAB5C RAB6A RAB6B RAB7A RABGAP1L RABGGTA RABIF RABL6 RACK1 RAD21 RAD23A RAE1 RAF1 RALBP1 RAN RAP2A RAPGEF1 RAPGEF2 RAPGEF4 RAPGEF5 RASGEF1A RBFOX1 RBFOX2 RBL2 RBM23 RBM26 RBM34 RBM38 RBM4 RBM6 RC3H2 RCC1 RCC2 REEP2 REEP5 REPS2 RER1 RETREG2 RFK RGMA RGS7BP RHOA RICTOR RILPL2 RIMS1 RIMS3 RIOX1 RLF RLIM RNF10 RNF103 RNF11 RNF130 RNF145 RNF146 RNF150 RNF187 RNF220 RNF24 RNF38 RNF41 RNF7 RO60 RPL14 RPL15 RPL24 RPL28 RPL3 RPL4 RPL7L1 RPL8 RPN2 RPP14 RPRD1A RPS11 RPS16 RPS19 RPS19BP1 RPS2 RPS27L RPS6KA2 RPTOR RTL6 RTN3 RTN4 RTP5 RUFY3 RUNDC3A RUSC2 SACS SAMD12 SAMD8 SAR1B SARAF SAT2 SBF1 SBNO1 SCAP SCD5 SCFD1 SCN2A SCN3A SCO1 SCRN1 SCYL1 SDC4 SDF4 SDHA SDHC SEC22C SEC24C SELENOF SELENOT SELENOW SEMA4B SEMA6B SENP5 SEPTIN3 SERINC1 SET SETX SEZ6L SF3B2 SF3B3 SFT2D2 SGCB SGMS2 SH3BGRL2 SH3GLB1 SH3RF3 SHC3 SHISA4 SHISA5 SHOC2 SIGLEC11 SIGLEC8 SIK2 SIN3B SIRPA SKP1 SLC11A2 SLC17A7 SLC1A2 SLC1A3 SLC20A1 SLC23A2 SLC25A18 SLC25A36 SLC25A39 SLC25A4 SLC25A46 SLC27A4 SLC2A13 SLC30A9 SLC35B4 SLC35F1 SLC37A3 SLC38A1 SLC39A9 SLC3A1 SLC3A2 SLC41A3 SLC5A3 SLC6A15 SLC7A14 SLC8A1 SLC9A6 SLIT1 SLITRK4 SMAD2 SMAD4 SMARCC2 SMARCD3 SMCR8 SMG1 SMG5 SMIM10L2A SMIM13 SMIM14 SMO SMS SNN SNPH SNRNP200 SNRPD2 SNRPN SNTA1 SNU13 SNX17 SNX18 SNX27 SNX3 SOAT1 SOBP SOCS7 SOD1 SORL1 SORT1 SP1 SP3 SPARCL1 SPAST SPECC1L SPIN1 SPIN3 SPPL3 SPRED1 SPRYD3 SPTAN1 SPTBN1 SPTBN2 SPTLC1 SRCIN1 SRGAP2 SRP14 SRPK2 SRPX2 SRRD SRRM4 SRXN1 SSR3 SSU72 ST6GAL1 ST8SIA1 STARD7 STAU1 STK10 STK24 STK25 STK32A STK32C STK39 STOML1 STRADB STRAP STRN4 STUB1 STX7 STXBP5 SUB1 SUDS3 SUGP2 SULT1B1 SUMO2 SUMO3 SUPT6H SV2B SYN2 SYNDIG1 SYNE1 SYNGR1 SYNJ1 SYNJ2 SYNPO SYNRG SYT11 SYT13 SYT17 SYVN1 SZRD1 TADA2B TAF6 TAF8 TANC2 TAOK2 TAP1 TAP2 TAPT1 TATDN2 TAX1BP1 TBC1D14 TBC1D20 TBC1D24 TBC1D5 TBCC TBKBP1 TCAF1 TCEAL1 TCF20 TCF4 TENM3 TERF2IP TESK1 TEX2 TFE3 TFRC TGFBR1 TGFBRAP1 TGOLN2 THAP11 THRA TIMM13 TIMP2 TKT TLE5 TLK1 TLN1 TM2D1 TM2D3 TM9SF2 TMBIM6 TMCC1 TMCC2 TMED10 TMED4 TMED5 TMED8 TMEM106A TMEM11 TMEM119 TMEM126B TMEM130 TMEM132B TMEM151B TMEM167A TMEM170B TMEM181 TMEM183A TMEM184B TMEM185B TMEM192 TMEM205 TMEM245 TMEM248 TMEM259 TMEM271 TMEM43 TMEM45A TMEM47 TMEM8B TMOD2 TMSB10 TMSB4X TMT1A TMX1 TMX2 TNFRSF10B TNFRSF21 TNK2 TNKS TNKS2 TNPO1 TNPO2 TNR TNRC6B TNS3 TOP2B TPGS2 TPM3 TPPP TPRG1L TPT1 TRA2A TRAP1 TRAPPC10 TRAPPC8 TRIM11 TRIM2 TRIM28 TRIM36 TRIM41 TRIM69 TRIM8 TRIP12 TRRAP TSPAN13 TSPAN14 TSPAN3 TSPAN7 TSPYL1 TSPYL4 TSPYL5 TSR2 TTBK1 TTC19 TTC3 TTC7B TTLL12 TUB TUBA1B TUBA4A TUBB TUBGCP2 TUFM TUG1 TXLNA TXN2 TXNDC11 TXNDC15 TXNRD1 TYK2 U2AF2 UBA1 UBA52 UBAP2L UBB UBE2A UBE2B UBE2D3 UBE2L3 UBE2L6 UBE2N UBE2Q1 UBE2R2 UBE2Z UBE3A UBE4A UBL3 UBQLN1 UBQLN2 UBR2 UBR3 UBTF UCHL1 UFD1 UHMK1 UNC119 UNC119B UNC13C UNC80 UPF1 UPRT UQCC3 UQCRC1 UQCRC2 UQCRQ USE1 USP11 USP12 USP15 USP19 USP22 USP27X USP31 USP46 USP9X VAC14 VAMP2 VAPA VCP VCPIP1 VDAC1 VEGFD VEZF1 VPS13C VPS13D VPS18 VPS26B VPS29 VPS4A VPS50 VPS53 VSTM2B VTI1B VXN WASF3 WASL WBP1L WDFY3 WDR13 WDR36 WDR5 WDR7 WDR82 WDTC1 WFS1 WIPI2 WIZ WNK1 WRNIP1 WSB2 WWOX XPO6 XPO7 XPOT XPR1 YARS1 YIPF4 YLPM1 YPEL3 YPEL5 YWHAB YWHAG YWHAH ZBTB18 ZBTB22 ZBTB37 ZBTB38 ZBTB41 ZBTB8B ZC3HAV1 ZCCHC14 ZDHHC14 ZDHHC24 ZER1 ZFAND3 ZFAND5 ZFP91 ZFR ZFTRAF1 ZFYVE9 ZHX1 ZKSCAN1 ZMAT3 ZMIZ1 ZMYM3 ZMYND19 ZNF106 ZNF148 ZNF154 ZNF25 ZNF264 ZNF275 ZNF320 ZNF358 ZNF383 ZNF398 ZNF451 ZNF493 ZNF512B ZNF518B ZNF609 ZNF638 ZNF639 ZNF652 ZNF74 ZNF746 ZNF8 ZNF839 ZNF853 ZNRF3 ZPR1 ZSWIM6 ZSWIM8 ZXDC ZYG11B

Column: mmc4.xlsx-Supplementary_Data_3-Unnamed_1
Genes (472): A2M ABCA1 ABCA2 ABCA7 ACE ACHE ADAM10 ADAM17 ADAM19 ADCYAP1 ADORA2A AGER AGRN AKT1 ALB ALDH2 ALOX5 ANKS1B AOC3 APAF1 APBA1 APBA2 APBA3 APBB1 APBB2 APBB3 APC APH1A APH1B APLP1 APLP2 APOB APOC1 APOD APOE APP ATF4 ATF6 ATP2A1 ATP2A2 AZIN2 BACE1 BACE2 BAD BAX BCHE BCL2 BDNF BECN1 BIN1 BLMH BPTF C1R C5AR1 C9orf72 CALB1 CALHM1 CALM1 CALM2 CALM3 CALML5 CAMK2G CAPN1 CAPN2 CAPNS1 CASP1 CASP2 CASP3 CASP6 CASP7 CASP8 CASP9 CAST CAT CAV1 CBS CCK CCL2 CCL3 CD40 CDK1 CDK5 CDK5R1 CDK5RAP2 CDKN3 CETP CFH CH25H CHAT CHRM1 CHRM2 CHRNA4 CHRNA7 CHRNB2 CHUK CIB1 CLSTN1 CLU CNR1 CNTF COMT COX5A CP CR1 CREB1 CRH CRYAB CS CSF1 CSF1R CSNK1A1 CSNK1A1L CSNK1D CSNK1E CSNK2A1 CSNK2A2 CSNK2B CST3 CTNNA3 CTNNB1 CTSB CTSD CXCL12 CYCS CYP2D6 CYP46A1 DBH DBN1 DCHS2 DDIT3 DERL1 DHCR24 DKK1 DLG1 DLG4 DLST DNAH8 DNM1L DNMBP DNTT DOCK3 DPYSL2 DRD1 DRD2 DRD3 DRD4 DVL1 DVL3 DYRK1A ECE1 EGR1 EIF2AK2 EIF2AK3 EIF2S1 ERN1 ESR1 ESR2 EXOC3L2 FAS FASLG FIS1 FLOT1 FOXO3 FPR2 FRMD4A FYN GAL GAP43 GAPDH GCG GDNF GFAP GLP1R GLRX GLUL GRIA1 GRIA2 GRIN1 GRIN2A GRIN2B GRIN2C GRIN2D GRK2 GRN GSK3A GSK3B GSN GSR GSTM1 GSTO1 GSTP1 HCRT HFE HLA-DRB1 HMGB1 HMGCR HMOX1 HMOX2 HRAS HSD17B10 HSPA5 HSPA8 HSPG2 HTR1A HTR2A HTR2C HTR6 HTT IAPP IDE IFNG IGF1 IKBKB IL10 IL18 IL1A IL1B IL6 INA INS INSR IRS1 IRS2 IRS4 ITM2B ITPR1 ITPR3 JUN KCNIP3 KIDINS220 KIF5A KIF5C KLC1 KLK6 KRAS LDLR LIPC LMNA LPL LRP1 LRP2 LRP5 LRP6 LRP8 LRPAP1 LRRK2 MALRD1 MAOA MAOB MAP1B MAP2 MAP2K1 MAP2K2 MAP2K7 MAP3K5 MAPK1 MAPK10 MAPK14 MAPK3 MAPK8 MAPK8IP1 MAPK9 MAPT MARK4 MEOX2 MFGE8 MME MPO MROH8 MSR1 MT-ND1 MT-ND4 MT3 MTOR MTR MYOCD NAE1 NCKAP1 NCSTN NEFH NEFL NEFM NFE2L2 NFKB1 NGF NGFR NOS1 NOS2 NOS3 NOTCH1 NOTCH3 NOX1 NPC1 NPY NPY4R NQO1 NRG1 NRGN NTF3 NTF4 NTRK1 NTRK2 NTS OGDH OGG1 OGT OLR1 P2RX7 PARK7 PCMT1 PDYN PEBP1 PHACTR2 PICALM PIK3C3 PIK3CA PIK3R1 PIK3R4 PIN1 PINK1 PITRM1 PLA2G2A PLA2G3 PLA2G4A PLA2G6 PLAU PLCB4 PLD3 PM20D1 PON1 PPARA PPARD PPARG PPARGC1A PPID PPIF PPP3CA PPP3CB PPP3R1 PRDX1 PRDX2 PRKN PRND PRNP PSEN1 PSEN2 PSENEN PSMA1 PSMA3 PSMA5 PSMA6 PSMA7 PSMB1 PSMB4 PSMC1 PSMC2 PSMC3 PSMC4 PSMC5 PSMC6 PSMD1 PSMD13 PSMD2 PSMD3 PSMD4 PSMD7 PSMD8 PSMD9 PTGS1 PTGS2 PTPA PTPN5 PVALB PZP QPCT RAB3A RAB5A RAF1 RCAN1 REG1A RELA RELN RHOA RPS27A RPS6KB1 RTN3 RTN4 RYR3 S100B SAA1 SAA2 SEMA3A SEPTIN1 SERPINA3 SERPINE2 SERPINI1 SIRT1 SLC18A3 SLC1A2 SLC1A3 SLC25A4 SLC25A5 SLC25A6 SLC2A3 SLC30A6 SLC39A1 SLC5A7 SLC6A3 SLC6A4 SLC8A2 SNAP25 SNAP91 SNCA SNCB SNCG SNRNP70 SOAT1 SOD1 SOD2 SORL1 SPHK2 SQSTM1 STH STMN2 STOX1 STUB1 SYP SYT1 TARDBP TFCP2 TGFB1 TH TLR2 TLR4 TM2D1 TMED10 TNF TNFRSF1A TOMM40 TP53 TRAF2 TREM2 TSPO TTBK1 TTR TUBA1B TUBA1C TUBA4A TUBA8 TUBAL3 TUBB TUBB2A TUBB2B TUBB3 TUBB4A TUBB4B TUBB6 TXN UBB UBQLN1 UCHL1 UQCRC1 VCP VDAC1 VDAC2 VLDLR VSNL1 WNT1 WNT2B XBP1 YWHAE YWHAQ

Column: mmc4.xlsx-Supplementary_Data_5-Unnamed_1
Genes (242): A2M ABCA1 ACHE ADAM10 ADAM17 ADCYAP1 ADORA2A AGER AKT1 ALDH2 ALOX5 APBA2 APOB APOC1 APOE APP BACE1 BACE2 BAD BCHE BDNF BLMH C1R C5AR1 CALB1 CAMK2G CAPN1 CAPN2 CASP1 CASP2 CASP3 CASP6 CASP9 CAST CAT CAV1 CBS CCL3 CD40 CDK1 CDK5 CDK5R1 CDKN3 CETP CFH CH25H CHAT CHRM2 CHRNA7 CHRNB2 CIB1 CLU CNR1 CNTF COMT COX5A CP CR1 CREB1 CRH CRYAB CS CSNK2A1 CST3 CTNNA3 CTSB CTSD CXCL12 CYP2D6 CYP46A1 DBN1 DHCR24 DLG1 DLG4 DLST DNAH8 DNTT DPYSL2 DRD1 DRD2 DRD3 DRD4 DYRK1A EGR1 EIF2AK2 EIF2S1 ESR2 FLOT1 FPR2 FYN GAL GAP43 GAPDH GDNF GFAP GLRX GLUL GRIA1 GRIA2 GRIN1 GRIN2B GRK2 GRN GSK3A GSK3B GSN GSR GSTM1 GSTP1 HFE HLA-DRB1 HMGCR HMOX1 HMOX2 HRAS HSD17B10 HSPA5 HSPA8 HSPG2 HTT IAPP IDE IL1A IL1B INA INSR ITM2B JUN KCNIP3 LDLR LRP1 LRPAP1 LRRK2 MAOA MAP1B MAP2 MAP2K1 MAP3K5 MAPK1 MAPK10 MAPK14 MAPK3 MAPK8 MAPK8IP1 MAPT MFGE8 MME MPO MT-ND1 MT3 MTOR MTR MYOCD NCKAP1 NCSTN NEFL NEFM NGF NGFR NOS1 NOS2 NOS3 NOTCH1 NOTCH3 NPC1 NPY NQO1 NTF3 NTF4 NTRK1 NTRK2 NTS OGDH OGG1 OGT OLR1 P2RX7 PARK7 PDYN PEBP1 PIK3R1 PIN1 PINK1 PLA2G2A PLA2G4A PLA2G6 PON1 PPARA PPARD PPARG PRKN PRNP PSEN2 PTGS1 PTGS2 PTPA PVALB QPCT RAB3A RAB5A RAF1 RCAN1 RHOA RPS27A RPS6KB1 RTN4 SERPINA3 SERPINE2 SLC1A2 SLC1A3 SLC2A3 SLC6A3 SLC6A4 SNAP25 SNAP91 SNCA SOAT1 SOD1 SOD2 SQSTM1 STUB1 SYP SYT1 TARDBP TFCP2 TH TLR2 TNF TNFRSF1A TSPO TTR TUBA1B TUBB TUBB3 TXN UBB UBQLN1 UCHL1 VCP VDAC1 VLDLR WNT1

Column: mmc4.xlsx-Supplementary_Data_8-Supplementary_Data_8_Key_overlapped_biomarkers_changed_in_HIV_individual_s_brain
Genes (14): APOE APP CLU COX5A DLG4 GFAP GLRX GRIA2 GSK3B MAP2 MAPK3 MAPT OGDH SNCA

Column: mmc4.xlsx-Supplementary_Data_11-Unnamed_13
Genes (11): CNTN6 CSMD1 KY NALCN NALF1 PTPN3 PXDNL RAP1GAP SH3RF3 SLC8A1 SPAG16

Column: mmc4.xlsx-Supplementary_Data_11-Unnamed_17
Genes (14): CEP63 CNTN6 COL14A1 CSMD1 FBN3 KY MSH6 NALCN NALF1 PALM2AKAP2 PXDNL RAP1GAP SH3RF3 SPAG16

Column: mmc7.pdf-0-Unnamed_0
Genes (14): ATP6V1A B2M BST2 DTNA GLRB HLA-C IFI44 IFI6 IFIT1 IFIT3 IFITM1 ISG15 LGALS3BP SYN2

Column: mmc16.pdf-0-MTND4P3
Genes (5): CSMD1 IL4R MSH6 PTPN3 SPAG16
